Paper: PMC12697907 (part 2 of 2)
Gene lists read by software from the paper's tables and supplementary files (Rummagene). Names were converted to human gene symbols, whatever the organism studied; row order is not kept.

Column: ADVS-12-e07451-s002.xlsx-ST4A_Soskic-_strongIV-Unnamed_2
Genes (190): ABCF1, ABT1, ADAM15, ADAMTS7, ADH5, ADNP, AIF1, AMFR, ARL17B, ASL, ASRGL1, BANF1, BBS2, BCAS4, BORCS7, BTN2A1, BTN3A2, C10orf95, C9orf78, CALR, CAPN12, CCDC66, CCHCR1, CCNA2, CCNDBP1, CD151, CDC42, CDC7, CENPN, CHMP2B, CHRNA5, CLDN7, CNOT6, COA8, COG5, COMMD10, COX11, COX6B1, CPNE1, CTNNAL1, CTSS, CTSW, DNPH1, DNTTIP1, EEF1AKMT2, EIF5A, ELP5, EPS8L2, EVI2A, EXOC3, FADS1, FAM241A, FARSA, FES, FIBP, FLYWCH2, FUBP1, FZD6, GATC, GCDH, GCSH, GDI2, GSTP1, HLA-A, HLA-B, HLA-C, HLA-DMA, HLA-DPA1, HLA-DQA2, HLA-DQB1, HLA-DRB1, HLA-DRB5, HOXB2, HOXB4, IFITM2, IFITM3, IGFLR1, IL12RB1, IMMT, IMP3, JAZF1, KANSL1, KLC1, KPNA4, KYAT3, LIPA, LOC124902694, MAN2C1, MAP2K1, MARCHF5, MAST2, MDM4, MED8, MICB, MLF2, MMAB, MRI1, MRPL34, MRPS18C, MRPS34, MUTYH, NDUFAF6, NDUFAF8, NDUFB3, NIPAL1, NIT2, NSUN4, NTPCR, NUDT8, NUTF2, ORAI2, P4HA2, PADI4, PEX6, PIDD1, PIGC, PILRB, PIP4K2A, PLEKHH2, POLI, POLR1H, PPA2, PPP2R3C, PRKAG1, PRMT2, PSMA4, PSMB5, RAB29, RAD51C, RAI1, RGS19, RHOD, RNASEH2C, RNF5, RNH1, RPS23, RUVBL1, SCAND1, SCGB3A1, SCRN2, SEPTIN2, SESN1, SETD4, SETD9, SH2D3C, SIVA1, SLC11A2, SLC25A26, SMC2, SNRPC, SNRPD2, SP2, SRGAP2C, SSBP4, STMN3, SUPV3L1, SURF1, SYNM, TACC1, TAP2, TAPBP, TBCD, THEM4, TIMCC, TIMM10, TLK1, TMC4, TMEM204, TMEM45B, TRAPPC2L, TRIM4, TSG101, TUBGCP4, TYMS, U2AF1L4, UBXN6, VAMP5, VAMP8, VARS2, WASF2, WASHC3, WBP1L, XBP1, XKR9, XPNPEP3, YBEY, ZFP57, ZNF257, ZNF573, ZNF880

Column: ADVS-12-e07451-s002.xlsx-ST4A_Soskic-_strongIV-Unnamed_3; ADVS-12-e07451-s002.xlsx-ST4G_diff_gene_exp_results-Table_S4F_Differential_expression_analysis_results_of_associations_of_229_prioritised_genes_on_cancers
Genes (188): ABCF1, ABT1, ADAM15, ADAMTS7, ADH5, ADNP, AIF1, AMFR, ARL17B, ASL, ASRGL1, BANF1, BBS2, BCAS4, BORCS7, BTN2A1, BTN3A2, C10orf95, C9orf78, CALR, CAPN12, CCDC66, CCHCR1, CCNA2, CCNDBP1, CD151, CDC42, CDC7, CENPN, CHMP2B, CHRNA5, CLDN7, CNOT6, COA8, COG5, COMMD10, COX11, COX6B1, CPNE1, CTNNAL1, CTSS, CTSW, DNPH1, DNTTIP1, EEF1AKMT2, EIF5A, ELP5, EPS8L2, EVI2A, EXOC3, FADS1, FAM241A, FARSA, FES, FIBP, FLYWCH2, FUBP1, FZD6, GATC, GCDH, GCSH, GDI2, GSTP1, HLA-A, HLA-B, HLA-C, HLA-DMA, HLA-DPA1, HLA-DQA2, HLA-DQB1, HLA-DRB1, HLA-DRB5, HOXB2, HOXB4, IFITM2, IFITM3, IGFLR1, IL12RB1, IMMT, IMP3, JAZF1, KANSL1, KLC1, KPNA4, KYAT3, LIPA, MAN2C1, MAP2K1, MARCHF5, MAST2, MDM4, MED8, MICB, MLF2, MMAB, MRI1, MRPL34, MRPS18C, MRPS34, MUTYH, NDUFAF6, NDUFAF8, NDUFB3, NIPAL1, NIT2, NSUN4, NTPCR, NUDT8, NUTF2, ORAI2, P4HA2, PADI4, PEX6, PIDD1, PIGC, PILRB, PIP4K2A, PLEKHH2, POLI, POLR1H, PPA2, PPP2R3C, PRKAG1, PRMT2, PSMA4, PSMB5, RAB29, RAD51C, RAI1, RGS19, RHOD, RNASEH2C, RNF5, RNH1, RPS23, RUVBL1, SCAND1, SCGB3A1, SCRN2, SESN1, SETD4, SETD9, SH2D3C, SIVA1, SLC11A2, SLC25A26, SMC2, SNRPC, SNRPD2, SP2, SRGAP2C, SSBP4, STMN3, SUPV3L1, SURF1, SYNM, TACC1, TAP2, TAPBP, TBCD, THEM4, TIMCC, TIMM10, TLK1, TMC4, TMEM204, TMEM45B, TRAPPC2L, TRIM4, TSG101, TUBGCP4, TYMS, U2AF1L4, UBXN6, VAMP5, VAMP8, VARS2, WASF2, WASHC3, WBP1L, XBP1, XKR9, XPNPEP3, YBEY, ZFP57, ZNF257, ZNF573, ZNF880

Column: ADVS-12-e07451-s002.xlsx-ST4B_Socskic-strongIV-0_9-Unnamed_2; ADVS-12-e07451-s002.xlsx-ST4B_Socskic-strongIV-0_9-Unnamed_3
Genes (17): BCKDHA, BTN3A2, C9orf78, CCDC66, CHMP2B, COX11, EEF1AKMT2, HLA-A, HLA-B, HLA-DQA2, HLA-DRB5, HLA-E, KANSL1, SETD4, TIMCC, TUBA1B, ZFP57

Column: ADVS-12-e07451-s002.xlsx-ST4C_Soskic-_weakIV-Table_S4C_The_Mendelian_randomization_estimates_for_the_weaker_instrument_Mendelian_randomization_analysis_using_data_from_Soskic_et_al; ADVS-12-e07451-s002.xlsx-ST4C_Soskic-_weakIV-Unnamed_1
Genes (8): HLA-A, HLA-B, HLA-C, HLA-DQA2, HLA-DQB1, HLA-DRB5, KANSL1, PAX8

Column: ADVS-12-e07451-s002.xlsx-ST4E_MR-pancanQTL-Table_S4E_The_Mendelian_randomization_estimates_using_eQTL_data_from_PancanQTL_database; ADVS-12-e07451-s002.xlsx-ST4E_MR-pancanQTL-Unnamed_1
Genes (91): ABT1, ADH5, ARL17B, BANF1, BBS2, BCAS4, BTN3A2, C9orf78, CAPN12, CCDC66, CD151, CDC42, CDC7, CENPN, CHMP2B, CLDN7, COG5, COMMD10, COX11, CPNE1, CTSS, CTSW, DNTTIP1, EIF5A, EVI2A, EXOC3, FES, FIBP, FLYWCH2, GATC, GCSH, GDI2, IFITM2, IFITM3, IL12RB1, IMMT, JAZF1, LIPA, MAP2K1, MMAB, MRI1, MRPL34, MRPS18C, MUTYH, NDUFB3, NIPAL1, NSUN4, NUTF2, ORAI2, P4HA2, PEX6, PIGC, PLEKHH2, POLI, PPP2R3C, PRMT2, RAI1, RGS19, RHOD, RNASEH2C, RPS23, RUVBL1, SCRN2, SESN1, SETD4, SLC11A2, SLC25A26, SMC2, SNRPD2, SUPV3L1, SURF1, SYNM, TACC1, TBCD, THEM4, TMEM204, TMEM45B, TRAPPC2L, TRIM4, TSG101, TUBGCP4, U2AF1L4, UBXN6, VAMP5, VAMP8, WASF2, XBP1, XKR9, XPNPEP3, ZNF573, ZNF880

Column: ADVS-12-e07451-s002.xlsx-ST4F_MR-pan-cancer-out-Unnamed_1
Genes (115): AIMP1, ANKLE1, APOBEC3G, ASAH2B, BANF1, BCAS4, C20orf204, CALHM6, CALR, CCDC66, CCHCR1, CCNA2, CDC25B, CDK10, CENPN, CFL2, CKB, CNKSR1, COA8, COQ2, CORO1B, CSNK2A2, CTLA4, CTSS, CTSW, DRAM2, DRAP1, ERAP2, ERGIC3, FADS1, FADS2, FARSA, FES, FIBP, GCSH, GDI2, GIMAP4, GPR160, GSTM4, HAUS2, HLA-B, HLA-C, HLA-DPA1, HLA-DQA2, HLA-DQB1, HLA-DRB1, HLA-DRB5, HNRNPL, IRF5, KANSL1, KIAA0513, KRT1, LINC02210-CRHR1, LOC124902694, MAD1L1, MAP2K1, MDM4, MICB, MMAB, MMP24OS, MOSPD3, MPI, MRM2, MRPL20, MRPL48, MRPS21, NBPF3, P4HA2, PABPC4, PADI4, PARP1, PDLIM1, PDLIM4, PDS5B, PIM1, PMPCA, POLDIP3, POLI, POLR1H, PPP1R14B, PPP2R3C, PSMA4, RAB29, RAD54L2, RNASEH2C, RNASET2, RPL14, RPRD2, RPS11, RPS23, RPS26, RPS6KB2, RUVBL1, SAAL1, SCIMP, SEMA4D, SEPTIN2, SERPINF1, SMC2, SPATA33, SRP14, SSBP4, STMN3, SYTL3, TAP2, TBCK, TFAP4, THEM4, TMEM258, TRIM4, TSTD1, TYMS, UNC50, XBP1, ZP3

Column: ADVS-12-e07451-s002.xlsx-ST4F_MR-pan-cancer-out-Unnamed_2
Genes (113): AIMP1, ANKLE1, APOBEC3G, ASAH2B, BANF1, BCAS4, C20orf204, CALHM6, CALR, CCDC66, CCHCR1, CCNA2, CDC25B, CDK10, CENPN, CFL2, CKB, CNKSR1, COA8, COQ2, CORO1B, CSNK2A2, CTLA4, CTSS, CTSW, DRAM2, DRAP1, ERAP2, ERGIC3, FADS1, FADS2, FARSA, FES, FIBP, GCSH, GDI2, GIMAP4, GPR160, GSTM4, HAUS2, HLA-B, HLA-C, HLA-DPA1, HLA-DQA2, HLA-DQB1, HLA-DRB1, HLA-DRB5, HNRNPL, IRF5, KANSL1, KIAA0513, KRT1, LINC02210-CRHR1, MAD1L1, MAP2K1, MDM4, MICB, MMAB, MMP24OS, MOSPD3, MPI, MRM2, MRPL20, MRPL48, MRPS21, NBPF3, P4HA2, PABPC4, PADI4, PARP1, PDLIM1, PDLIM4, PDS5B, PIM1, PMPCA, POLDIP3, POLI, POLR1H, PPP1R14B, PPP2R3C, PSMA4, RAB29, RAD54L2, RNASEH2C, RNASET2, RPL14, RPRD2, RPS11, RPS23, RPS26, RPS6KB2, RUVBL1, SAAL1, SCIMP, SEMA4D, SERPINF1, SMC2, SPATA33, SRP14, SSBP4, STMN3, SYTL3, TAP2, TBCK, TFAP4, THEM4, TMEM258, TRIM4, TSTD1, TYMS, UNC50, XBP1, ZP3

Column: ADVS-12-e07451-s002.xlsx-ST5_OneK1K-Table_S5_The_Mendelian_randomization_estimates_and_colocalization_probabilities_for_the_Mendelian_randomization_analysis_using_data_from_OneK1K; ADVS-12-e07451-s002.xlsx-ST5_OneK1K-Unnamed_1
Genes (5): BTN2A1, PIP4K2A, STMN3, XBP1, YBEY

Column: ADVS-12-e07451-s002.xlsx-ST6_eQTLGen-Table_S6_The_Mendelian_randomization_estimates_and_colocalization_probabilities_for_the_Mendelian_randomization_analysis_using_data_from_eQTLGen
Genes (96): AMFR, ASRGL1, BANF1, BORCS7, BTN3A2, C9orf78, CAPN12, CCHCR1, CCNA2, CD151, CDC42, CDC7, CENPN, CHMP2B, CLDN7, CNOT6, COMMD10, COX11, CTNNAL1, DNPH1, DNTTIP1, EIF5A, ELP5, EPS8L2, EVI2A, EXOC3, FADS1, FAM241A, FARSA, FES, FIBP, FLYWCH2, GATC, GCDH, GDI2, HLA-DQA2, HLA-DRB1, HLA-DRB5, IFITM3, IGFLR1, IL12RB1, IMP3, KPNA4, KYAT3, LIPA, LOC124902694, MAN2C1, MAP2K1, MAST2, MDM4, MED8, MRPL34, MRPS18C, MRPS34, MUTYH, NDUFAF6, NIT2, ORAI2, P4HA2, PEX6, PIDD1, PIGC, PILRB, PIP4K2A, POLI, PRMT2, PSMA4, RAB29, RHOD, RNASEH2C, RNH1, RPS23, RUVBL1, SCAND1, SCGB3A1, SESN1, SETD4, SLC25A26, SMC2, SNRPC, SRGAP2C, SSBP4, STMN3, SUPV3L1, TACC1, THEM4, TMC4, TRAPPC2L, TSG101, VAMP5, VAMP8, WASHC3, XBP1, ZNF257, ZNF573, ZNF880

Column: ADVS-12-e07451-s002.xlsx-ST6_eQTLGen-Unnamed_1
Genes (95): AMFR, ASRGL1, BANF1, BORCS7, BTN3A2, C9orf78, CAPN12, CCHCR1, CCNA2, CD151, CDC42, CDC7, CENPN, CHMP2B, CLDN7, CNOT6, COMMD10, COX11, CTNNAL1, DNPH1, DNTTIP1, EIF5A, ELP5, EPS8L2, EVI2A, EXOC3, FADS1, FAM241A, FARSA, FES, FIBP, FLYWCH2, GATC, GCDH, GDI2, HLA-DQA2, HLA-DRB1, HLA-DRB5, IFITM3, IGFLR1, IL12RB1, IMP3, KPNA4, KYAT3, LIPA, MAN2C1, MAP2K1, MAST2, MDM4, MED8, MRPL34, MRPS18C, MRPS34, MUTYH, NDUFAF6, NIT2, ORAI2, P4HA2, PEX6, PIDD1, PIGC, PILRB, PIP4K2A, POLI, PRMT2, PSMA4, RAB29, RHOD, RNASEH2C, RNH1, RPS23, RUVBL1, SCAND1, SCGB3A1, SESN1, SETD4, SLC25A26, SMC2, SNRPC, SRGAP2C, SSBP4, STMN3, SUPV3L1, TACC1, THEM4, TMC4, TRAPPC2L, TSG101, VAMP5, VAMP8, WASHC3, XBP1, ZNF257, ZNF573, ZNF880

Column: ADVS-12-e07451-s002.xlsx-ST7_DICE-Table_S7_The_Mendelian_randomization_estimates_and_colocalization_probabilities_for_the_Mendelian_randomization_analysis_using_data_from_DICE; ADVS-12-e07451-s002.xlsx-ST7_DICE-Unnamed_1
Genes (56): ARL17B, BBS2, BCAS4, BTN2A1, BTN3A2, C9orf78, CAPN12, CCHCR1, CD151, CDC7, CHRNA5, COG5, CPNE1, CTSW, FADS1, GSTP1, HLA-A, HLA-DQA2, HLA-DRB1, HLA-DRB5, HOXB2, HOXB4, IFITM2, IFITM3, IL12RB1, IMP3, JAZF1, LIPA, MAN2C1, MAP2K1, MAST2, MRPS18C, NIPAL1, NTPCR, P4HA2, PEX6, PILRB, PIP4K2A, PLEKHH2, POLI, PRMT2, RAD51C, RPS23, SESN1, SRGAP2C, SYNM, TBCD, TIMCC, TIMM10, TMEM204, TRIM4, XBP1, XKR9, YBEY, ZFP57, ZNF880

Column: ADVS-12-e07451-s002.xlsx-ST8_GTEX-Table_S8_The_Mendelian_randomization_estimates_and_colocalization_probabilities_for_the_Mendelian_randomization_analysis_using_GTEX_data; ADVS-12-e07451-s002.xlsx-ST8_GTEX-Unnamed_1
Genes (135): ABT1, ADAM15, AMFR, ARL17B, ASL, ASRGL1, BANF1, BBS2, BCAS4, BORCS7, BTN3A2, C9orf78, CALR, CAPN12, CCHCR1, CCNDBP1, CD151, CDC42, CDC7, CENPN, CHMP2B, CHRNA5, CLDN7, COG5, COMMD10, COX11, COX6B1, CPNE1, CTNNAL1, CTSS, CTSW, DNPH1, DNTTIP1, EIF5A, ELP5, EPS8L2, EXOC3, FADS1, FARSA, FES, FIBP, FLYWCH2, GCDH, GCSH, GDI2, GSTP1, HLA-A, HLA-DQA2, HLA-DRB1, HLA-DRB5, HOXB2, HOXB4, IFITM2, IFITM3, IGFLR1, IL12RB1, IMP3, JAZF1, KANSL1, KLC1, KPNA4, KYAT3, LIPA, MAN2C1, MAP2K1, MAST2, MDM4, MLF2, MRPL34, MRPS18C, MUTYH, NDUFAF6, NIPAL1, NIT2, NTPCR, NUDT8, ORAI2, P4HA2, PEX6, PIDD1, PIGC, PILRB, PIP4K2A, PLEKHH2, POLI, PPA2, PRKAG1, PSMA4, RAB29, RAD51C, RAI1, RGS19, RHOD, RNASEH2C, RNF5, RNH1, RPS23, RUVBL1, SCAND1, SCGB3A1, SCRN2, SETD4, SETD9, SIVA1, SLC11A2, SLC25A26, SMC2, SNRPC, SRGAP2C, SSBP4, STMN3, SUPV3L1, SYNM, TACC1, TBCD, THEM4, TIMCC, TIMM10, TLK1, TMC4, TMEM204, TRAPPC2L, TRIM4, TSG101, U2AF1L4, UBXN6, VAMP5, VAMP8, WASHC3, XBP1, XKR9, XPNPEP3, YBEY, ZFP57, ZNF880

Column: ADVS-12-e07451-s002.xlsx-ST9A_overlap-NvM-Table_S9A_Pair-wise_Z-score_test_calculating_the_overlap_between_gene-cancer_MR_estimates_in_naïve_vs_memory_CD4_T_cells
Genes (127): ADH5, ADNP, AMFR, BANF1, BCAS4, BORCS7, BTN2A1, BTN3A2, C10orf95, C9orf78, CALR, CAPN12, CCNA2, CDC42, CDC7, CENPN, CHMP2B, CHRNA5, CLDN7, CNOT6, COA8, COG5, COMMD10, COX11, COX6B1, CPNE1, CTSS, CTSW, DNPH1, DNTTIP1, EIF5A, ELP5, EPS8L2, EVI2A, EXOC3, FADS1, FAM241A, FARSA, FES, FIBP, FLYWCH2, FUBP1, GCDH, GCSH, GDI2, GSTP1, HLA-A, HLA-DQA2, HLA-DRB1, HLA-DRB5, IFITM3, IGFLR1, IMP3, JAZF1, KANSL1, KLC1, KPNA4, KYAT3, LIPA, LOC124902694, MAN2C1, MAP2K1, MARCHF5, MAST2, MDM4, MED8, MLF2, MRPS18C, MUTYH, NDUFB3, NTPCR, NUDT8, NUTF2, ORAI2, P4HA2, PADI4, PEX6, PIDD1, PILRB, POLI, PPA2, PRKAG1, PRMT2, PSMA4, RAB29, RAD51C, RGS19, RHOD, RNASEH2C, RNF5, RNH1, RPS23, SCAND1, SCGB3A1, SEPTIN2, SESN1, SETD9, SIVA1, SLC25A26, SMC2, SNRPC, SP2, SRGAP2C, SSBP4, SUPV3L1, SYNM, TACC1, TBCD, TIMCC, TLK1, TMC4, TMEM204, TRAPPC2L, TRIM4, TSG101, U2AF1L4, VAMP5, VAMP8, WASF2, WASHC3, XBP1, XKR9, YBEY, ZFP57, ZNF257, ZNF573, ZNF880

Column: ADVS-12-e07451-s002.xlsx-ST9A_overlap-NvM-Unnamed_1
Genes (125): ADH5, ADNP, AMFR, BANF1, BCAS4, BORCS7, BTN2A1, BTN3A2, C10orf95, C9orf78, CALR, CAPN12, CCNA2, CDC42, CDC7, CENPN, CHMP2B, CHRNA5, CLDN7, CNOT6, COA8, COG5, COMMD10, COX11, COX6B1, CPNE1, CTSS, CTSW, DNPH1, DNTTIP1, EIF5A, ELP5, EPS8L2, EVI2A, EXOC3, FADS1, FAM241A, FARSA, FES, FIBP, FLYWCH2, FUBP1, GCDH, GCSH, GDI2, GSTP1, HLA-A, HLA-DQA2, HLA-DRB1, HLA-DRB5, IFITM3, IGFLR1, IMP3, JAZF1, KANSL1, KLC1, KPNA4, KYAT3, LIPA, MAN2C1, MAP2K1, MARCHF5, MAST2, MDM4, MED8, MLF2, MRPS18C, MUTYH, NDUFB3, NTPCR, NUDT8, NUTF2, ORAI2, P4HA2, PADI4, PEX6, PIDD1, PILRB, POLI, PPA2, PRKAG1, PRMT2, PSMA4, RAB29, RAD51C, RGS19, RHOD, RNASEH2C, RNF5, RNH1, RPS23, SCAND1, SCGB3A1, SESN1, SETD9, SIVA1, SLC25A26, SMC2, SNRPC, SP2, SRGAP2C, SSBP4, SUPV3L1, SYNM, TACC1, TBCD, TIMCC, TLK1, TMC4, TMEM204, TRAPPC2L, TRIM4, TSG101, U2AF1L4, VAMP5, VAMP8, WASF2, WASHC3, XBP1, XKR9, YBEY, ZFP57, ZNF257, ZNF573, ZNF880

Column: ADVS-12-e07451-s002.xlsx-ST9B_immune-cell-specificity-Table_S9B_A_list_of_gene_showed_T-cell_enrichment_using_data_from_DICE_consortium; ADVS-12-e07451-s002.xlsx-ST9B_immune-cell-specificity-Unnamed_1
Genes (24): ABCF1, CCDC66, CTNNAL1, DNPH1, EIF5A, FAM241A, FARSA, FUBP1, GATC, IMP3, MRI1, NDUFAF8, NIPAL1, NUTF2, PIDD1, PLEKHH2, POLR1H, PSMB5, RUVBL1, SYNM, THEM4, TIMM10, TMEM204, TMEM45B

Column: ADVS-12-e07451-s002.xlsx-ST10_cancer-type-results-Unnamed_1
Genes (194): ABCF1, ABT1, ADAM15, ADAMTS7, ADH5, ADNP, AIF1, AMFR, ARL17B, ASL, ASRGL1, BANF1, BBS2, BCAS4, BORCS7, BTN2A1, BTN3A2, C10orf95, C9orf78, CALR, CAPN12, CCDC66, CCHCR1, CCNA2, CCNDBP1, CD151, CDC42, CDC7, CENPN, CHMP2B, CHRNA5, CLDN7, CNOT6, COA8, COG5, COMMD10, COX11, COX6B1, CPNE1, CTNNAL1, CTSS, CTSW, DNPH1, DNTTIP1, EEF1AKMT2, EIF5A, ELP5, EPS8L2, EVI2A, EXOC3, FADS1, FAM241A, FARSA, FES, FIBP, FLYWCH2, FN3KRP, FUBP1, FZD6, GATC, GCDH, GCSH, GDI2, GSTP1, HLA-A, HLA-B, HLA-C, HLA-DMA, HLA-DPA1, HLA-DQA2, HLA-DQB1, HLA-DRB1, HLA-DRB5, HLA-E, HOXB2, HOXB4, IFITM2, IFITM3, IGFLR1, IL12RB1, IMMT, IMP3, JAZF1, KANSL1, KLC1, KPNA4, KYAT3, LIPA, LOC124902694, MAN2C1, MAP2K1, MARCHF5, MAST2, MDM4, MED8, MICB, MLF2, MMAB, MRI1, MRPL34, MRPS18C, MRPS34, MUTYH, NDUFAF6, NDUFAF8, NDUFB3, NIPAL1, NIT2, NSUN4, NTPCR, NUDT8, NUTF2, OCEL1, ORAI2, P4HA2, PADI4, PDLIM4, PEX6, PIDD1, PIGC, PILRB, PIP4K2A, PLEKHH2, POLI, POLR1H, PPA2, PPP2R3C, PRKAG1, PRMT2, PSMA4, PSMB5, RAB29, RAD51C, RAI1, RGS19, RHOD, RNASEH2C, RNF5, RNH1, RPS23, RUVBL1, SCAND1, SCGB3A1, SCRN2, SEPTIN2, SESN1, SETD4, SETD9, SH2D3C, SIVA1, SLC11A2, SLC25A26, SMC2, SNRPC, SNRPD2, SP2, SRGAP2C, SSBP4, STMN3, SUPV3L1, SURF1, SYNM, TACC1, TAP2, TAPBP, TBCD, THEM4, TIMCC, TIMM10, TLK1, TMC4, TMEM204, TMEM45B, TRAPPC2L, TRIM4, TSG101, TUBGCP4, TYMS, U2AF1L4, UBXN6, VAMP5, VAMP8, VARS2, WASF2, WASHC3, WBP1L, XBP1, XKR9, XPNPEP3, YBEY, ZFP57, ZNF257, ZNF573, ZNF880

Column: ADVS-12-e07451-s002.xlsx-ST11A-time-specific-MR-results-Unnamed_1; ADVS-12-e07451-s002.xlsx-ST11B_time-Z-test-results-Unnamed_2
Genes (100): ABT1, ADAM15, ADH5, ADNP, ARL17B, ASRGL1, BANF1, BCAS4, BORCS7, BTN3A2, C10orf95, C9orf78, CALR, CCDC66, CD151, CDC42, CENPN, COA8, COG5, COX6B1, CPNE1, CTSS, CTSW, DNPH1, EEF1AKMT2, EIF5A, ELP5, EPS8L2, EXOC3, FADS1, FAM241A, FIBP, FLYWCH2, FN3KRP, GCDH, GCSH, GDI2, GSTP1, HLA-A, HLA-B, HLA-C, HLA-DPA1, HLA-DQA2, HLA-DQB1, HLA-DRB1, HLA-DRB5, HLA-E, HOXB2, IFITM2, IFITM3, IGFLR1, IMMT, JAZF1, KPNA4, KYAT3, MDM4, MED8, MLF2, MMAB, MRI1, MRPL34, MRPS34, MUTYH, NDUFAF8, NTPCR, NUTF2, PADI4, PEX6, PILRB, POLR1H, PRMT2, PSMB5, RAB29, RAD51C, RHOD, RNF5, SCGB3A1, SESN1, SETD9, SLC25A26, SMC2, SNRPD2, SURF1, TAP2, TAPBP, TBCD, THEM4, TIMM10, TLK1, TMEM204, TMEM45B, TRAPPC2L, UBXN6, VAMP8, VARS2, XKR9, YBEY, ZFP57, ZNF257, ZNF880

Column: ADVS-12-e07451-s002.xlsx-ST13-core-genes-Table_S13A_27_core_genes_been_identified_using_protein-protein_interaction_information_in_the_gene-set_analysis
Genes (27): BTN2A1, BTN3A2, CALR, CCNA2, CDC42, CTSS, EIF5A, HLA-A, HLA-B, HLA-C, HLA-DMA, HLA-DPA1, HLA-DQA2, HLA-DQB1, HLA-DRB1, HLA-DRB5, IMP3, MICB, MRPL34, MRPS18C, MRPS34, POLR1H, RPS23, RUVBL1, TAP2, TAPBP, TYMS
